Paper: PMC4361379
Gene lists read by software from the paper's tables and supplementary files (Rummagene). Names were converted to human gene symbols, whatever the organism studied; row order is not kept.

Column: v1.xml-Table_1-mRNA
Genes (8): CXCL8, CYP24A1, CYP27A1, CYP27B1, CYP2R1, IL6, PTGS2, VDR
